Paper: PMC9120504
Gene lists read by software from the paper's tables and supplementary files (Rummagene). Names were converted to human gene symbols, whatever the organism studied; row order is not kept.

Column: 41598_2022_12325_MOESM2_ESM.xlsx-Folha1-Unnamed_18
Caption: found that two out of these three CpGs follows the same direction40 (Supplementary Table **S1**)  Supplementary Table S1
Genes (13): VPS25, DENND4B, USP22, SH2B2, LGALS3BP, NFKBIE, ACSBG1, SLC7A11, ZC3H3, WRAP73, MYO5C, ACOX2, KLF13
